Paper: PMC9886283 (part 165 of 238)
Gene lists read by software from the paper's tables and supplementary files (Rummagene). Names were converted to human gene symbols, whatever the organism studied; row order is not kept.

Column: Table1.XLSX-target_module_dn_symbol-Unnamed_121
Caption: Click here for additional data file
Genes (2447): AAK1 AAR2 AARSD1 AATF ABCA2 ABCA5 ABCB9 ABCC10 ABCC2 ABCC4 ABCD2 ABCE1 ABCF3 ABCG1 ABHD14A ACACA ACAD8 ACADVL ACAT1 ACAT2 ACBD3 ACBD4 ACD ACOT9 ACP5 ACSBG1 ACTMAP ACTR10 ACTR1A ACTR6 ACVRL1 ADAM10 ADAM15 ADAM30 ADAMTSL2 ADAP2 ADARB2 ADAT1 ADCY3 ADCY8 ADGRA2 ADGRF5 ADH5 ADI1 ADK ADM2 ADRA2C AEN AFG2B AFG3L2 AGFG1 AGO4 AHSA1 AIMP2 AIRIM AJAP1 AK1 AKAP11 AKAP6 AKAP7 AKIP1 AKR1B1 AKR7A2 AKT1 AKT3 ALCAM ALDH7A1 ALDH9A1 ALDOA ALMS1 ALPK3 ALS2CL AMD1 AMPH ANAPC1 ANAPC5 ANGEL1 ANKH ANKRD1 ANKRD17 ANKRD49 ANO2 ANP32A ANP32B ANP32E ANXA5 ANXA7 AOPEP AP2M1 AP3M2 AP4E1 APBB3 API5 APLNR APOBEC3C APOBEC3G APPBP2 APRT AQR AR ARAP1 ARAP3 ARC ARCN1 ARF5 ARFGAP3 ARFIP2 ARGLU1 ARHGAP1 ARHGAP10 ARHGAP22 ARHGAP26 ARHGAP29 ARHGAP45 ARHGDIA ARHGEF7 ARID1A ARID3B ARID4B ARIH1 ARL2BP ARL3 ARL4C ARL6IP5 ARL8B ARMC1 ARMC8 ARMCX6 ARMH3 ARPC1A ARPC1B ARPC4 ARPC5L ARPP19 ARRB2 ASAH1 ASB13 ASB7 ASB8 ASCC2 ASCC3 ASF1B ASH1L ASNSD1 ASPH ASTN2 ATF4 ATF7IP ATG13 ATG9A ATP10D ATP13A2 ATP1A2 ATP1B1 ATP2A3 ATP2B3 ATP5F1C ATP5F1E ATP5MC1 ATP5ME ATP5MF ATP5MG ATP5PB ATP6AP1 ATP6V0A2 ATP6V0B ATP6V1B2 ATP6V1D ATP9A ATR ATRAID ATRX AUNIP AURKA AURKAIP1 AVPR1A AXL B2M B3GALT2 B3GNT4 B4GAT1 BABAM2 BACE1 BACE2 BACH2 BAD BAG3 BAK1 BANF1 BANP BARD1 BASP1 BBIP1 BBX BCAT2 BCKDK BCL2L10 BCL2L11 BCL3 BCL7B BDH1 BDH2 BEAN1 BECN1 BEST1 BEX3 BICDL1 BID BIN3 BIRC5 BLM BLMH BLTP2 BLVRA BMERB1 BMPR2 BNC2 BNIP3 BPHL BRD3 BRD4 BRD8 BRD9 BRINP2 BRIP1 BRMS1 BRWD1 BST2 BTBD8 BTD BTG2 BTN3A2 BUB1 BUB1B BUD23 C10orf88 C1GALT1C1 C21orf91 C3orf18 C7 C8orf33 CA12 CA2 CA5B CACFD1 CACNA1C CACNB3 CACNG2 CACYBP CALB1 CALCOCO1 CALCRL CALU CALY CAMK1 CAMK4 CANT1 CANX CAP1 CAP2 CAPN10 CAPN11 CAPNS1 CAPZA2 CARD14 CARD9 CARF CASC3 CASP3 CASP4 CASP6 CASP9 CASS4 CAST CASZ1 CAV1 CBLB CBLC CBR3 CBY1 CCDC102B CCDC177 CCDC181 CCDC25 CCDC57 CCDC59 CCDC85B CCDC86 CCL11 CCL20 CCN5 CCNB1IP1 CCNF CCNG1 CCNG2 CCNL2 CCR2 CCRL2 CCT4 CCT5 CCT6A CCT7 CD151 CD164 CD2 CD27 CD28 CD320 CD40 CD46 CD58 CD81 CD8A CD9 CD93 CDA CDC123 CDC14A CDC16 CDC20 CDC25A CDC25B CDC42 CDC42EP3 CDC45 CDC50A CDC7 CDC73 CDCA8 CDH11 CDH16 CDH2 CDH20 CDH22 CDH5 CDK2AP2 CDK3 CDK5 CDK5R1 CDK5R2 CDK5RAP1 CDK6 CDKN1A CDKN3 CDON CDV3 CEACAM1 CEBPB CELF3 CEMIP2 CEND1 CENPF CENPM CENPN CEP15 CEP162 CEP250 CERS4 CFAP45 CFAP69 CFB CFDP1 CHAC1 CHAF1A CHCHD7 CHD5 CHD9 CHEK2 CHERP CHKB CHM CHMP1A CHMP4A CHP2 CHST1 CHST2 CHSY1 CHTOP CIAO3 CIITA CIT CITED1 CIZ1 CKAP2 CKAP5 CKMT2 CLCA4 CLDN5 CLDN7 CLEC1A CLEC2B CLEC5A CLIC2 CLIC5 CLP1 CLPX CLSTN1 CLTC CLTCL1 CMC2 CNDP2 CNIH1 CNIH3 CNN1 CNNM1 CNNM2 CNOT7 COA1 COA3 COBLL1 COG2 COG4 COG5 COL15A1 COL1A2 COL4A6 COL5A2 COL8A2 COL9A2 COMMD4 COPB2 COPG1 COPS3 COPS6 COPS7A COQ3 COQ7 CORO1A CORO1C CORT COX5A COX6B1 COX6C CPD CPLANE1 CPLX2 CPM CPNE6 CPQ CRABP2 CRB1 CREB3 CRHR1 CRKL CRYZL1 CSE1L CSF2 CSGALNACT2 CSK CSRP1 CSRP2 CSTF1 CTC1 CTH CTNNA1 CTNNBIP1 CTNNBL1 CTNND1 CTR9 CTSE CTSL CTSO CTSW CUL2 CUL4B CUL7 CUL9 CUX2 CXCL1 CXCL5 CXCL6 CXCR3 CXCR6 CYC1 CYFIP2 CYLD CYP11A1 CYP4F11 CYP7B1 DAAM2 DACH1 DAGLA DARS1 DAZAP1 DAZAP2 DBF4 DBF4B DBR1 DCAF8 DCPH1 DCPS DCTD DCTN3 DCTN6 DCTPP1 DDRGK1 DDX1 DDX10 DDX18 DDX24 DDX39A DDX42 DDX46 DDX47 DDX5 DDX50 DDX52 DEK DELE1 DENND1B DENND3 DENND6B DEPDC5 DERA DEXI DGAT1 DGKA DGKG DGKQ DGLUCY DHCR24 DHFR DHRS12 DHX15 DHX32 DHX34 DIMT1 DIPK2B DKC1 DKK2 DLAT DLD DLG2 DLGAP5 DLK1 DLX5 DMXL1 DNA2 DNAH17 DNAH7 DNAI4 DNAJA1 DNAJA3 DNAJB1 DNAJB5 DNAJB6 DNAJB9 DNAJC11 DNAJC28 DNAJC8 DNAJC9 DNASE1 DNASE1L1 DNM1 DNMT3A DNPH1 DNTTIP2 DOC2A DOCK3 DOCK4 DOCK9 DOK1 DOK2 DPH2 DPM2 DPY19L1 DPYSL2 DRAP1 DSC3 DSCC1 DSG3 DSTYK DTX3 DTYMK DUS1L DUSP11 DUSP12 DUSP4 DVL1 DYNLL1 E2F6 E4F1 EBP ECE1 ECHS1 ECI1 ECI2 ECM2 EDEM1 EDEM2 EDN1 EED EEF1A2 EEF1D EFCAB14 EFHD2 EFNB3 EGFR EGR2 EIF2B2 EIF2S3 EIF3E EIF3G EIF3J EIF3L EIF4A3 EIF4EBP1 EIF4G3 EIF5B ELAVL2 ELAVL3 ELAVL4 ELF1 ELK4 ELMO3 EMC6 EMC7 EML1 EML2 EML3 EML4 EMP2 EMSY EN1 ENG ENGASE ENO1 ENO2 ENOPH1 ENTPD7 ENTREP2 EPB41L4A EPHA2 EPHB1 EPHB6 EPN2 EPRS1 ERBB4 ERG ERG28 ERGIC2 ERH ERMP1 ERN1 ERO1A ERP29 ESPL1 ETF1 ETFB ETNK1 ETV3 EVI2A EXO1 EXOSC9 EXPH5 EXTL3 EZH1 EZH2 EZR F12 F13A1 FABP7 FADD FAM110D FAM111A FAM131B FAM149B1 FAM174B FAM216A FAM222B FAM50A FAM53B FANCA FANCI FARS2 FARSA FASN FASTK FAT1 FAU FAXDC2 FBN2 FBP1 FBXL12 FBXO42 FBXO5 FBXO7 FBXW11 FCER1G FCGR2C FCN3 FCRL2 FDFT1 FEN1 FERMT2 FEZF2 FGD1 FGD2 FGF14 FGF5 FGFR1 FHL2 FIG4 FILIP1L FIS1 FKBP10 FKBP11 FKBP1A FKBP2 FKBP4 FKRP FLAD1 FLNB FLOT1 FLOT2 FLT1 FMR1 FN1 FOCAD FOXD2 FOXJ1 FOXJ2 FOXJ3 FOXO3 FOXO4 FOXRED2 FRG1 FRK FRMPD1 FRMPD4 FRZB FTO FURIN FUS FUT1 FZD3 FZD5 FZD9 G3BP1 G6PD GAA GABARAPL1 GABBR1 GABBR2 GABPB1 GABRD GABRG2 GABRG3 GADD45GIP1 GAGE1 GAL3ST1 GAL3ST4 GALE GALK1 GALNT1 GALNT14 GALNT7 GAN GAPVD1 GAR1 GASK1B GATAD1 GATB GATD3 GBX2 GCFC2 GCHFR GCK GCLM GDAP1 GEMIN4 GFER GFPT1 GFUS GGCX GGNBP2 GIGYF2 GIN1 GINS2 GINS3 GJA1 GJA5 GJC1 GLG1 GLOD4 GLRX2 GLRX3 GLRX5 GLT8D2 GLUD2 GMDS GMFB GMPR2 GNAL GNAO1 GNAS GNB2 GNG10 GNL3 GNPTAB GOLGB1 GOLM1 GOT1 GOT2 GPC1 GPD1L GPKOW GPLD1 GPM6B GPN3 GPR107 GPR137 GPR143 GPR157 GPR20 GPR3 GPR37 GPR4 GPSM2 GPT GPX3 GPX4 GPX7 GRAMD4 GRB10 GRB14 GRB7 GREM2 GRIK1 GRK3 GRN GRPEL1 GRSF1 GSDMB GSR GSS GSTA1 GSTA3 GSTK1 GSTM4 GSTP1 GSTZ1 GTF2A2 GTF2E1 GTF2E2 GTF2H1 GTF2H5 GTF3A GTF3C3 GTF3C4 GTSE1 GYG1 GZMH H1-10 H2AC18 H2AZ1 H2BC11 HAAO HACD2 HADHA HAL HAPLN1 HAS1 HAT1 HBP1 HDAC1 HDAC2 HDAC9 HDGF HDHD5 HEBP2 HERPUD1 HEXA HGSNAT HIGD1A HIGD2A HIP1R HIPK3 HIVEP2 HJURP HLA-DMA HMGB2 HMGCR HNRNPA2B1 HNRNPA3 HNRNPD HNRNPDL HNRNPF HNRNPK HNRNPR HOMER3 HOXA4 HOXC4 HPCAL4 HPGD HPGDS HPN HPRT1 HPS6 HPSE HPSE2 HRAS HS2ST1 HS3ST1 HSD17B10 HSD17B11 HSD17B12 HSD17B8 HSF2 HSF4 HSP90AA1 HSP90AB1 HSPA14 HSPA6 HSPA8 HSPA9 HSPB1 HSPD1 HSPE1 HTN3 HTR2B HYI HYOU1 IARS2 ICAM3 ICAM5 ICMT IDI1 IER3 IER5 IFFO1 IFI16 IFI44 IFI6 IFIT5 IFITM2 IFITM3 IFNAR1 IFNGR1 IFRD2 IFT46 IGF2BP3 IGF2R IGFBP2 IGSF9B IKZF2 IL10 IL12RB2 IL15 IL15RA IL18RAP IL1B IL1RAP IL27RA IL2RB IL36RN IL4R IL6ST IL7 IL7R ILF3 ILK IMP3 IMPA2 IMPDH2 INF2 ING3 INHBB INKA2 INO80B INPP1 INPP5A INPP5E INPP5F INSIG1 INSL3 INSM1 INTS15 INTS3 IPO7 IQSEC2 IQSEC3 IRF1 IRF8 ISG15 ISG20 ISG20L2 ISYNA1 ITGA9 ITGAE ITGAL ITGB1BP1 ITGB3BP ITGB5 ITGB6 ITIH3 ITM2B ITPR2 JADE1 JADE2 JAG1 JARID2 JCAD JPH2 JPT1 JTB KANSL2 KARS1 KAZALD1 KBTBD2 KCNAB1 KCNC1 KCNJ10 KCNJ16 KCNJ4 KCNJ6 KCNJ9 KCNK1 KCNK15 KCNMA1 KCNMB1 KCNN3 KCNS3 KCTD13 KCTD14 KCTD15 KDELR2 KDELR3 KDM2A KDM4C KDM6A KEAP1 KERA KIAA0040 KIAA0232 KIAA0319 KIDINS220 KIF11 KIF14 KIF15 KIF17 KIF18A KIF18B KIF20A KIF20B KIF21B KIF2C KIF3B KIF3C KIF4A KIRREL1 KLF11 KLF8 KLHDC4 KLHL27 KLK1 KLK6 KLRD1 KLRG1 KNL1 KPNA2 KRIT1 KRT10 KRT2 KRT23 KRT32 KRT7 L2HGDH LACTB2 LAGE3 LAMA5 LAMB4 LAMC1 LAMP2 LAMTOR5 LAP3 LAPTM4B LAPTM5 LARP1 LARS1 LATS1 LBR LCP1 LDAH LDHB LEPR LEPROTL1 LETMD1 LGALS1 LGALS3BP LGALS4 LGALS8 LHCGR LHPP LIG1 LILRA4 LILRB3 LIMS1 LIN37 LIN7C LMAN1 LMBR1L LMNB1 LMNB2 LMTK2 LPAR3 LPAR6 LPGAT1 LPP LRIG2 LRP12 LRP2 LRPAP1 LRRC15 LRRC2 LRRC32 LRRC49 LRRC59 LRRFIP1 LRRFIP2 LSM1 LSM3 LSM5 LSM6 LSM8 LST1 LUC7L2 LUC7L3 LUZP1 LY6D LY6E LY75 LY86 LY96 LYL1 LYPLA1 LYRM1 LYRM4 LYVE1 M6PR MAD2L1 MADD MAGEL2 MAGOHB MAK16 MALT1 MAN1A1 MAOB MAP2K2 MAP2K3 MAP2K5 MAP2K7 MAP3K13 MAP3K3 MAP3K7 MAP3K8 MAP4 MAP4K3 MAPK1 MAPK6 MAPK7 MAPK8IP1 MAPK9 MAPKAPK2 MAPKBP1 MARK1 MARK2 MARK4 MAST2 MATN1 MATR3 MAVS MAZ MBNL3 MBOAT7 MCF2L MCM10 MCM2 MCM3 MCM4 MCM5 MCM6 MCMBP MCRS1 MCUR1 MDC1 MDH1 ME1 MEAK7 MECP2 MED1 MED15 MED22 MED8 MEIS2 MELK MEOX2 MEPCE METRN METTL13 METTL17 MFHAS1 MFN1 MGAT3 MGAT4C MICAL2 MICAL3 MICALL1 MICALL2 MIER2 MILR1 MINDY3 MINPP1 MISP MKKS MKRN2 MLEC MLPH MMP15 MMP27 MOCOS MOCS3 MOG MORF4L1 MOSPD2 MOXD1 MPHOSPH10 MPHOSPH6 MPHOSPH9 MPP2 MPPED1 MPRIP MRPL12 MRPL16 MRPL17 MRPL19 MRPL2 MRPL23 MRPL24 MRPL3 MRPL33 MRPL42 MRPL46 MRPL49 MRPS11 MRPS12 MRPS16 MRPS22 MRPS27 MRPS30 MRPS31 MRPS35 MRPS7 MSL1 MSN MSRB2 MT1E MT1F MT1X MT2A MTA2 MTAP MTFR1 MTG1 MTHFD1 MTHFD2 MTHFSD MTIF2 MTOR MTPAP MTREX MTRF1 MTRR MYCBP MYCN MYCT1 MYDGF MYO19 MYO1C MYO1D MZB1 MZT2A N4BP1 N4BP2L1 NAA40 NAA50 NAAA NABP2 NACA NACAD NAE1 NAGA NAP1L1 NAPA NARF NAV2 NBN NCAPG2 NCAPH2 NCBP1 NCBP3 NCF2 NCOR2 NCR3 NCS1 NDC1 NDE1 NDOR1 NDRG3 NDST3 NDUFA3 NDUFA6 NDUFA8 NDUFA9 NDUFB3 NDUFS1 NDUFS8 NECAB2 NECTIN1 NEDD9 NELFB NENF NETO2 NEU3 NEURL1 NFASC NFE2 NFE2L2 NFIC NFIX NFKBIA NFS1 NFYA NIF3L1 NIN NIP7 NIPSNAP1 NIPSNAP3B NISCH NIT1 NME4 NMT1 NMT2 NNT NOD2 NOL11 NOL3 NOL9 NOLC1 NOP14 NOP16 NOP56 NOSIP NOTCH2 NOTCH4 NPAS2 NPC1 NPC2 NPIPA1 NPM1 NPRL2 NPRL3 NPTN NQO2 NR2F2 NR2F6 NR3C2 NR4A1 NRDC NRF1 NRG2 NRIP1 NSA2 NSD1 NSD3 NSMCE4A NSMF NUBP2 NUCB1 NUCKS1 NUDCD3 NUDT1 NUDT13 NUDT15 NUP155 NUP205 NUP58 NUP62 NUP85 NUP88 NUSAP1 NXF1 NXF3 NXPH4 OAS3 OCEL1 OGFOD2 OGFOD3 OGG1 OIP5 OLA1 OLFML1 OPCML OPLAH OPTN OR10H3 OR12D3 ORC2 ORC3 ORMDL2 OSBPL2 OSBPL8 OTUD3 OVOL1 OXA1L OXLD1 OXSR1 P2RY10 P3H1 PA2G4 PACC1 PAFAH1B3 PAICS PALS1 PAM16 PAN2 PAPSS2 PAQR4 PARP12 PARP2 PARVA PARVB PATZ1 PAX3 PAXIP1 PBK PBX3 PCBD1 PCBP2 PCBP4 PCCB PCDH1 PCDHA9 PCGF2 PCLO PCNA PCNX2 PCP4 PCSK7 PCTP PCYT1B PCYT2 PDCD11 PDCD1LG2 PDCD2 PDCD6IP PDGFB PDGFC PDHA1 PDIA3 PDLIM2 PDLIM4 PDLIM5 PDP1 PDPR PEBP1 PEF1 PEG10 PELI2 PER3 PEX19 PEX5L PEX7 PFAS PFDN1 PFDN2 PFDN5 PFKL PFKP PFN1 PGF PGLYRP4 PGM1 PGRMC1 PHACTR1 PHB1 PHB2 PHF7 PHGDH PHKB PHLDA2 PHLDB1 PI4K2A PI4KB PIGT PIK3IP1 PILRB PIP5K1B PIR PITPNB PITRM1 PKD2 PKIA PKN2 PLA2G15 PLA2R1 PLAAT3 PLCH1 PLEKHB2 PLEKHF1 PLEKHF2 PLEKHM1 PLEKHO2 PLGRKT PLK1 PLOD2 PLOD3 PLS3 PLSCR1 PLTP PLXNA2 PLXNB3 PMEPA1 PMF1 PMM1 PMM2 PMP2 PMPCB PMS1 PNKP PNP PNPLA4 PNPLA6 POF1B POFUT1 POLA1 POLA2 POLD2 POLDIP2 POLE POLE2 POLG POLG2 POLR1F POLR2G POLR2I POLR2J POLR3D POLR3K POMT1 POR PPARA PPAT PPCS PPFIA2 PPFIA3 PPIA PPIC PPIE PPIH PPM1G PPOX PPP1CA PPP1CC PPP1R11 PPP1R13L PPP1R14B PPP1R16B PPP1R2 PPP1R26 PPP1R3A PPP1R7 PPP1R8 PPP1R9A PPP2CB PPP2R2A PPP2R3A PPP2R5E PPP4R3A PPP5C PPP6R2 PPRC1 PPT2 PQBP1 PRAMEF10 PRC1 PRDX1 PRDX2 PRDX3 PRDX4 PRG4 PRICKLE3 PRKAG1 PRKAR1A PRKAR2A PRKCA PRKCI PRKCZ PRKD3 PRKDC PRKG1 PRKN PRMT1 PRMT5 PRODH PRORP PRP4K PRPF19 PRPF39 PRPF4 PRPS1 PRPS2 PRPSAP1 PRR7 PRRX1 PRSS12 PRSS53 PRUNE2 PRX PSIP1 PSMA3 PSMA4 PSMB10 PSMB5 PSMB6 PSMB7 PSMB8 PSMC1 PSMC2 PSMC4 PSMD1 PSMD10 PSMD11 PSMD14 PSMD3 PSMD4 PSMD8 PSMD9 PSME1 PSME2 PSME3 PSMF1 PSMG2 PSPH PTAFR PTBP2 PTGDS PTGER4 PTGS1 PTK6 PTMA PTN PTPN1 PTPN11 PTPRF PTPRH PTPRK PTPRN PTRH2 PUF60 PUS7 PXMP2 PYGB PYGL PYROXD1 QDPR QTRT2 RAB11A RAB1B RAB20 RAB2A RAB33A RAB33B RAB35 RAB36 RAB3A RAB3B RAB3GAP2 RAB4B RAB5A RAB5IF RAB9A RABAC1 RABEPK RABGGTA RABIF RABL3 RACK1 RAD17 RAD51B RAD51C RAD54B RAE1 RAF1 RALB RALBP1 RALY RAN RANBP10 RAPGEF3 RAPSN RARB RARS1 RASA2 RASGRP2 RASL12 RASSF1 RBFOX2 RBM12B RBM15B RBM22 RBM23 RBM25 RBM28 RBM34 RBM38 RBM39 RBMX RBPJ RCBTB2 RCN3 RDH11 RECQL4 REM1 RENBP REPIN1 RETREG2 RETREG3 REX1BD RFC2 RFC3 RFC5 RFK RFPL2 RFXANK RGCC RGS11 RGS17 RGS20 RGS3 RGS7 RHBDF2 RHEB RHOB RHOC RHOF RIC3 RIC8A RING1 RIOK2 RIOX2 RIT2 RNASEH2A RNF10 RNF114 RNF125 RNF128 RNF139 RNF187 RNF220 RNF40 RNF5 RNF7 RNMT RNPEP ROGDI ROR1 RORA RP2 RPA1 RPA2 RPA3 RPA4 RPAP3 RPL11 RPL12 RPL14 RPL17 RPL18 RPL19 RPL23A RPL26 RPL26L1 RPL27 RPL28 RPL29 RPL30 RPL31 RPL32 RPL35 RPL35A RPL36 RPL36AL RPL37A RPL38 RPL4 RPL41 RPL6 RPL7A RPLP0 RPLP1 RPP30 RPP38 RPP40 RPRD2 RPS13 RPS15A RPS19 RPS2 RPS23 RPS27A RPS29 RPS3A RPS4X RPS6 RPS6KA4 RPS6KA6 RPS9 RPSA RRAGA RRAGB RRM1 RRP1B RRP7A RRS1 RSAD1 RSPH14 RSRC1 RTCB RTF2 RTN1 RTRAF RUNX1 RUVBL1 RXRA RXYLT1 S100A10 S100A13 S100A8 S1PR1 S1PR5 SACM1L SAE1 SALL2 SAMM50 SAMSN1 SAP30BP SAR1A SARAF SART3 SAT1 SCAMP1 SCAMP2 SCAMP3 SCAND1 SCAP SCARB1 SCCPDH SCGN SCN1A SCN2B SCNN1B SCP2 SCRG1 SCRN1 SDAD1 SDC1 SDHA SDHB SDHD SEC11A SEC14L2 SEC16A SEC23IP SEC24A SEC61A1 SEC62 SECISBP2L SEH1L SELP SEMA4D SEMA6C SERBP1 SERINC1 SERP1 SERPINB1 SERPINB13 SERPINB6 SERTAD3 SESN1 SET SETBP1 SETD1A SETD2 SETD3 SF3A3 SF3B1 SF3B3 SF3B5 SFMBT1 SFPQ SFRP1 SFSWAP SFXN1 SGK1 SGPL1 SH2B2 SH2B3 SH2D4A SH3BP2 SH3GL1 SH3TC2 SHB SHCBP1 SHTN1 SIGLEC9 SIL1 SIM1 SIPA1 SIPA1L1 SKA1 SKP1 SKP2 SLAMF1 SLAMF7 SLC12A7 SLC14A1 SLC16A1 SLC16A2 SLC16A4 SLC16A6 SLC16A7 SLC17A6 SLC1A1 SLC22A17 SLC24A1 SLC25A12 SLC25A13 SLC25A15 SLC25A20 SLC25A38 SLC25A4 SLC25A6 SLC2A11 SLC2A4RG SLC35B1 SLC35F2 SLC38A1 SLC39A1 SLC3A2 SLC41A3 SLC4A3 SLC4A4 SLC52A1 SLC52A2 SLC67A1 SLC6A11 SLC6A12 SLC6A13 SLC7A1 SLC7A6 SLC8A1 SLC8A2 SLC9A7 SLC9D1 SLCO1A2 SLCO1C1 SLCO4A1 SLIRP SLK SMAD2 SMARCA4 SMARCC1 SMPX SMURF2 SMYD5 SNAI2 SNAP29 SNAPC1 SNAPC3 SNCAIP SNCB SNF8 SNRPA SNRPC SNRPD1 SNRPE SNRPF SNRPG SNTB1 SNTB2 SNUPN SNW1 SNX17 SNX5 SNX6 SNX7 SOCS7 SORBS1 SORD SOS1 SOS2 SOX13 SOX18 SOX4 SP140L SPACA9 SPAG7 SPARCL1 SPCS1 SPDL1 SPEG SPIDR SPINT1 SPON2 SPOP SPR SPRY2 SPRYD7 SPTB SPTBN1 SPTBN5 SQSTM1 SREK1IP1 SRF SRGAP3 SRP54 SRPK2 SRPRB SRRM1 SRRT SRSF1 SRSF10 SRSF6 SS18L2 SSH3 SSNA1 SSR1 SSRP1 SSX7 ST14 ST3GAL2 ST7 ST8SIA4 STAMBP STAP1 STARD5 STAT2 STAU2 STC1 STEEP1 STK17A STK24 STK25 STK3 STK4 STMN1 STOML1 STOML2 STON1 STT3A STUB1 STX10 STX6 STX7 STXBP1 STXBP3 STYK1 STYXL1 SUB1 SUCLG2 SUCO SUMO1 SUPT16H SUPV3L1 SUSD4 SUSD5 SUSD6 SUV39H1 SUZ12 SV2A SYNC SYNCRIP SYNDIG1 SYNRG SYP SYPL1 SYT13 SZT2 TACC3 TAF1B TAF5L TAF9B TAPBP TARBP1 TASL TASOR2 TBC1D4 TBC1D8 TBCD TBP TBX5 TCAF1 TCEA2 TCERG1 TCOF1 TDP1 TDRKH TEAD1 TECR TEF TEFM TENM4 TENT4A TEP1 TES TEX264 TFB2M TFDP1 TFPI TFPI2 TGFBI TGOLN2 TGS1 THADA THAP11 THAP12 THAP3 THEM6 THEMIS2 THOC1 THOC5 THOC6 THUMPD2 THYN1 TIGAR TIMM13 TIMM17A TIMM50 TIMM9 TIPIN TIPRL TJP1 TLCD3A TLL2 TLN1 TLR5 TM9SF2 TM9SF3 TMBIM1 TMC5 TMED10 TMED2 TMED3 TMED5 TMEM106C TMEM123 TMEM126B TMEM147 TMEM151B TMEM165 TMEM168 TMEM176B TMEM183A TMEM184C TMEM258 TMEM260 TMEM51 TMEM59 TMEM74B TMEM97 TMEM9B TMPO TMSB10 TMX2 TNC TNFAIP2 TNFAIP8 TNFRSF10B TNFRSF11B TNFRSF21 TNFRSF9 TNFSF10 TNFSF12 TNIK TNK2 TNN TNNI3K TNPO1 TNPO2 TOMM20 TOMM34 TOMM70 TOP1 TOP2A TOP2B TOPBP1 TOR1A TOR4A TOX TP53I3 TP73 TPCN1 TPD52L2 TPI1 TPM1 TPO TPPP TPT1 TPX2 TRA2B TRABD TRAK2 TRAP1 TRAPPC13 TRIAP1 TRIB3 TRIM13 TRIM2 TRIM21 TRIM26 TRIM28 TRIM32 TRIM33 TRIM46 TRIP11 TRIP4 TRMT1 TRMT11 TRMT112 TRMT61B TRO TRPC6 TRPM1 TSEN34 TSGA10 TSKS TSLIG3A TSNAX TSPAN13 TSPAN14 TSPAN3 TSPAN31 TSPAN4 TSPO TSPYL1 TSPYL4 TSR1 TSR2 TTC3 TTC33 TTC39A TTK TTPAL TUBA1A TUBA4A TUBB TUBB3 TUBB4B TUBG1 TUFM TUT4 TWSG1 TXK TXLNA TXLNG TXN TXN2 TXNL4A TXNRD1 TYMP TYMS TYRO3 U2AF1 U2AF2 UAP1 UBA52 UBAP2 UBAP2L UBE2A UBE2C UBE2D2 UBE2D4 UBE2G1 UBE2L3 UBE2L6 UBE2Q1 UBE2S UBE2Z UBE3C UBP1 UBR2 UBXN7 UCP2 UGDH UIMC1 ULK1 UMPS UNC13A UPB1 UQCR10 UQCRC1 UQCRFS1 URM1 UROS USF2 USP1 USP14 USP15 USP19 USP22 USP27X USP8 USPL1 UTP20 UTP3 UTP6 VAC14 VAMP1 VAMP7 VAPA VAPB VCL VCP VDAC2 VEGFA VEGFC VEGFD VGLL4 VKORC1 VOPP1 VPS13B VPS52 VPS72 VPS9D1 VSIG4 VTI1B VTN WASHC4 WDR1 WDR12 WDR44 WDR6 WDR73 WDR74 WDR77 WDR82 WDTC1 WNT6 WRAP73 WSB2 WWC3 XBP1 XPC XPNPEP1 XPNPEP3 XPOT YARS1 YEATS4 YLPM1 YTHDC1 YTHDF2 YTHDF3 YWHAB YWHAQ ZAP70 ZBED2 ZBED4 ZBTB1 ZBTB16 ZBTB17 ZBTB22 ZBTB32 ZBTB44 ZBTB48 ZBTB5 ZC3H11A ZC3H12A ZC3H13 ZC4H2 ZCCHC10 ZDHHC14 ZDHHC6 ZDHHC7 ZFAND1 ZFAND6 ZFP36 ZFP36L2 ZFPM2 ZFTRAF1 ZFYVE26 ZFYVE9 ZKSCAN4 ZMAT3 ZMPSTE24 ZNF117 ZNF132 ZNF133 ZNF142 ZNF174 ZNF180 ZNF197 ZNF202 ZNF22 ZNF235 ZNF250 ZNF264 ZNF282 ZNF304 ZNF318 ZNF324 ZNF334 ZNF337 ZNF354A ZNF395 ZNF423 ZNF440 ZNF442 ZNF444 ZNF529 ZNF550 ZNF557 ZNF571 ZNF574 ZNF576 ZNF609 ZNF623 ZNF652 ZNF654 ZNF669 ZNF675 ZNF696 ZNF7 ZNF75D ZNF76 ZNF804A ZNF821 ZNHIT1 ZNHIT3 ZNRD2 ZSCAN18 ZSCAN32 ZSWIM1 ZWILCH ZWINT ZXDC ZZZ3
